Paper: PMC9008739
Gene lists read by software from the paper's tables and supplementary files (Rummagene). Names were converted to human gene symbols, whatever the organism studied; row order is not kept.

Column: fonc-12-717926.nxml--NOD2
Caption: both TCGA and GTEx datasets, which generated one hundred and forty-four pyroptosis-related genes ( **Table 1**)  One hundred and forty-four pyroptosis-related genes collected from published literatureMAP3K7CTSBHIF1ANEK7IRGMAOAHSERPINB1NAIPGSDMBIRAK1DHX9CAMPPANX1RHOATNFRSF1ACDC37MYD88
Genes (17): ADCY4, CARD8, CASP3, CASP8, CYCS, DAPK3, EP300, FOXO1, HMGB1, IRF2, NOS2, NR1H2, PRKACG, SENP7, TICAM1, TLR2, TRAF6

Column: fonc-12-717926.nxml--NEDD4
Genes (17): ATG7, CASP9, DPP8, GBP1, GBP4, GSDMA, GZMA, MUL1, NFKB2, NLRP12, NLRP6, NLRP7, NLRP9, P2RX7, PCSK9, PDCD6IP, TLR3

Column: fonc-12-717926.nxml--BAX
Genes (16): GSDMD, IL18, IRF3, JAK1, KAT2B, KLF2, MEFV, NFKB1, NLRC4, POP1, PRKAA1, PRKACA, PTGER2, PTGER4, SOD1, SYK

Column: fonc-12-717926.nxml--ZBP1
Genes (17): ADRA2B, BNIP3, BTK, CASP5, CYLD, DDX3X, GBP3, IL13, JOSD2, MAPK1, MAPK14, MAPK8, NFE2L2, NLRP3, PELI2, RELA, RIPK1

Column: fonc-12-717926.nxml--BRD4
Genes (17): CASP1, CASP6, CD63, CLEC4E, DPP9, FADD, GPX4, GSDMC, HDAC6, HK1, IRF1, LDLR, NLRC5, NLRX1, PDE8A, TLR4, TNF

Column: fonc-12-717926.nxml--RIPK3
Genes (17): AIM2, BRCC3, CD274, GZMB, HMOX1, HSPA12A, KCNK6, MALT1, NLRP2, PYCARD, PYDC2, REL, SDHB, STAT3, TNFRSF4, TOMM20, TXNIP

Column: fonc-12-717926.nxml--TP53
Genes (17): AOAH, CAMP, CDC37, CTSB, DHX9, GSDMB, HIF1A, IRAK1, IRGM, MAP3K7, MYD88, NAIP, NEK7, PANX1, RHOA, SERPINB1, TNFRSF1A
